Gene lists read by software from the paper's tables and supplementary files (Rummagene). Names were converted to human gene symbols, whatever the organism studied; row order is not kept.

Genes (15): CD14, LAG3, BCL2, CEACAM8, IL7R, CD40LG, S100B, CD44, CD274, STING1, VSIR, CD40, TNFRSF18, FOXP3, PTPRC
Column: fcimb-13-1299644.nxml-Table_1-Antigen

Genes (17): S100B, STING1, CD44, CD274, FOXP3, VSIR, LAG3, ICOS, TNFRSF18, CEACAM8, CD40, NCAM1, PTPRC, CD14, CD40LG, IL7R, BCL2
Column: fcimb-13-1299644.nxml-Table_2-Significant_DSP_Antigen

Genes (6): BCL2, VSIR, STING1, PTPRC, HAVCR2, PDCD1LG2
Column: fcimb-13-1299644.nxml-Table_3-Antigen

Paper: PMC10794649
